Paper: PMC5376645
Source: Rummagene, which extracts columns of genes from supplementary tables. Genes are given as human symbols even where the study used another organism, and not in the table's order.

Column: ncomms14837-s2.xlsx-Supplementary_Data_1-Unnamed_0
Caption: Supplementary Data 1Expression and characterization of an anti-VEGF Fab fused with various HA-binding domains
Genes (14): ACAN, BCAN, CD44, HAPLN1, HAPLN2, HAPLN3, HAPLN4, LYVE1, NCAN, STAB1, STAB2, SUSD5, TNFAIP6, VCAN
